Source: Rummagene, which extracts columns of genes from supplementary tables. Genes are given as human symbols even where the study used another organism, and not in the table's order.

Genes (5): CXCL10, IL6, IL10, CXCL9, CCL2
Column: 41598_2023_Article_33084.pdf-3-Median_p25_p75

Paper: PMC10279706
